Paper: PMC11276821
Source: Rummagene, which extracts columns of genes from supplementary tables. Genes are given as human symbols even where the study used another organism, and not in the table's order.

Column: ijms-25-07656.nxml-Table_1-Description
Genes (6): HMGB2, HMGN1, HMGB1, HMGN2, HMGB3, HMGB4
